Paper: PMC11726131
Gene lists read by software from the paper's tables and supplementary files (Rummagene). Names were converted to human gene symbols, whatever the organism studied; row order is not kept.

Column: IJGO-168-701-s001.docx-1-Gene_Name
Genes (44): AFP, AHSG, CGB3, CNN1, CP, CRH, CSF2, CXCL10, CXCL13, CXCL8, CXCL9, CXCR5, DKK1, ENG, FBLN1, FLT1, HMGB1, IFNA1, IFNG, IGFBP1, IGFBP4, IL10, IL12A, IL12B, IL15, IL17A, IL17F, IL1A, IL1B, IL2, IL4, IL5, IL6, MMP8, MMP9, PAPPA, PGF, PIBF1, PSG3, PSG4, SHBG, TNF, TTR, VTN
